Gene lists read by software from the paper's tables and supplementary files (Rummagene). Names were converted to human gene symbols, whatever the organism studied; row order is not kept.

Genes (393): ABCA1, ABCA13, ACSF2, ACTB, ADAD2, ADCY8, ADGRB2, ADGRG4, AHNAK2, ALB, AMER1, ANK2, ANK3, ANKLE1, ANKRD36, ANKRD36C, ANKRD62, ANPEP, APC, APOB, AQP7, ARHGAP21, ARHGAP26, ARID1A, ARID2, ARIH2, ASXL1, ATF2, ATG5, ATM, ATP10A, ATP2B1, ATRX, ATXN1, AXIN1, AXIN2, BAP1, BCL2, BIRC6, BRAF, BRCA1, BRCC3, BROX, BTG1, C17orf75, C8orf76, CACNA1E, CALR, CARD11, CCDC18, CCDC9, CCND1, CD209, CDC27, CDKN1A, CDKN2A, CEBPA, CEL, CFAP44, CFAP46, CHD2, CHEK2, CIC, CNTN6, COL11A1, COL18A1, COL22A1, COL6A3, COL6A5, CREBBP, CRNKL1, CSMD1, CSMD2, CSMD3, CTNNB1, CUBN, CUL3, CYP2D6, DAPK1, DCHS2, DDX1, DDX41, DHX37, DNAH11, DNAH14, DNAH5, DNAH8, DNAH9, DNHD1, DNMT3A, DOCK2, DOCK5, DSPP, DST, DUOX1, EGFR, ELOC, EP300, EP400, EPHA3, EPPK1, ERBB2, ERBB3, ERBB4, ERCC2, ERICH6B, ESPL1, EYS, EZH2, F12, F2RL2, FAM186A, FAT3, FAT4, FBN1, FBN2, FBXW7, FCGBP, FEZF1, FGFR3, FGFRL1, FLG, FLT3, FMN2, FRG1, FRG2C, FUBP1, GAL3ST4, GALR3, GARIN3, GAS2L2, GATA2, GGT1, GLI3, GLRA1, GLTPD2, GNAS, GOLGB1, GRB7, GRIN2A, H3-3A, HACD1, HCN1, HECTD1, HLA-A, HLA-B, HLA-C, HLA-DQB1, HMCN1, HNF1A, HOXD8, HRAS, HRNR, HSPD1, HSPG2, HYDIN, ID3, IDH1, IDH2, IDH3A, IGF2R, IL6ST, ING1, INTS6L, IRF5, ISY1, JAK2, JAKMIP1, KCNJ12, KCTD5, KDM5B, KDM5C, KDM6A, KIAA1217, KMT2A, KMT2C, KMT2D, KMT2E, KRAS, KRTAP1-1, KRTAP1-5, KRTAP4-11, KRTAP4-3, KRTAP5-1, KRTAP5-10, LAMA2, LAMA3, LAMA4, LATS2, LRP1B, LRP2, LTB, MACF1, MAGEB16, MAML2, MANBA, MAP2K4, MC5R, MDGA2, MED12, MED13, MLLT3, MPL, MT-ATP6, MT-CO3, MT-ND4, MT-ND5, MT-ND6, MTOR, MUC12, MUC16, MUC17, MUC19, MUC2, MUC4, MUC5AC, MUC6, MXRA5, MYC, MYD88, MYO3A, NAB2, NACA, NBPF10, NBPF14, NBPF20, NCKAP5, NCOA6, NEB, NEFH, NF1, NF2, NLRP7, NOTCH1, NOTCH2, NPIPB3, NPIPB4, NPM1, NRAS, NRXN1, NTM, NTSR2, OBSCN, OPRD1, OR9G1, OTOG, OTOGL, OTOP1, PABPC1, PARD6B, PAXBP1, PBRM1, PCDH15, PCDH9, PCDHA1, PCDHA2, PCDHA7, PCF11, PCLO, PDE4D, PDE4DIP, PDE7A, PEAR1, PHF2, PIK3CA, PIM1, PKHD1, PKHD1L1, PLEC, PLEKHG6, PLIN4, PLPP2, PLXNB2, POT1, POTEC, PPP2R1A, PREX2, PRG4, PRIM2, PRKCE, PRRC2C, PTEN, PTPN11, PTPRS, PXDN, RAB34, RADIL, RANBP2, RARG, RB1, RBM12B, RBM33, RELN, RGPD8, RIMS1, RINT1, RNF213, RNF43, ROBO1, RPS6KA3, RPS9, RRAS2, RUNX1, RYR1, RYR2, RYR3, SEMA5A, SETD2, SF3B1, SGK1, SI, SIGLEC1, SIRPB1, SLC35E3, SLC36A1, SLC39A3, SLC39A6, SMAD2, SMAD3, SMAD4, SMARCA4, SMG1, SPIDR, SPOP, SPTA1, SRRM2, SRSF2, SSTR4, ST6GAL2, STAG2, STARD9, SUCLG1, SYNE1, SYNE2, TAB2, TAF1L, TBC1D3C, TBC1D3F, TBC1D3H, TCF7L2, TENM1, TET2, TG, TGFBR2, THEM6, THSD7B, TMEM63B, TMPRSS13, TOGARAM1, TP53, TPSAB1, TPTE2, TRIO, TRRAP, TSC2, TTN, TUBB, U2AF1, UBR3, UBR4, USH2A, USP18, USP24, VCX3A, VHL, VPS13B, WDFY3, WDFY4, WDR35, WDR87, WT1, XIRP2, XPO1, ZAN, ZBTB20, ZBTB38, ZC3H13, ZFHX2, ZFHX4, ZMYM3, ZNF208, ZNF233, ZNF423, ZNF473, ZNF717, ZNF780A, ZNF814, ZNF83, ZNF845, ZNF99, ZP2, ZRSR2, ZYG11B
Column: onc2016489x3.xlsx-Sheet1-Gene
Caption: Click here for additional data file

Paper: PMC5485176
